Paper: PMC9801047
Source: Rummagene, which extracts columns of genes from supplementary tables. Genes are given as human symbols even where the study used another organism, and not in the table's order.

Column: mmc6.xlsx-Case1_AS_SF3B1-Unnamed_1
Caption: Supplementary Table S1ASpediaFI DAS analysis results for three case studies
Genes (193): NKTR, COMMD4, RPS13, ERGIC3, PEX1, SLC29A1, RPS7, EEF1D, TCEA2, ASAH1, CSTPP1, MSL3, SEC24C, FANCI, DNAJC10, CXXC1, AP1G2, CDK10, NUP85, EIF3M, MYD88, MOV10, ERCC3, KIF22, LUC7L3, PISD, EIF3K, CTC1, SF3B1, UBE3A, LGALS8, CDC37, POP5, PSMC1, ARL6IP4, DPH2, NDUFV1, DHPS, RBM39, STARD3, TMSB4X, EIF2B4, CCS, HNRNPR, RBM8A, MRPL28, DDX3X, APEX1, EIF2B5, DDX39A, DDX39B, GUCY1B1, HMGN1, NARS1, RBM5, CDK5RAP2, MGST1, PIGA, HIRIP3, CASP1, PSMA3, VPS29, EXOSC10, SNAP23, HMBS, DLG1, EIF3B, NARF, HNRNPU, POLR2G, FGFR1OP2, COPS5, LIG1, PRR13, ZWINT, NR1H3, U2AF1, OTUB1, GPS2, SNRPN, TCF7L2, KAT2A, HMGN2, COASY, PSMB4, IDH3B, SAT1, TARDBP, HLTF, RAD50, PARVG, HNRNPD, SUPT7L, PSTPIP1, NELFCD, MAGED1, CLK3, PTPN6, DPM2, SERBP1, PPOX, NAT9, QRICH1, SGSM3, NAP1L4, CIRBP, NR2C2AP, ZNF410, CD320, ARFRP1, PSAP, UBQLN1, FIBP, RPP30, DCAF8, CNBP, RPS9, AMT, FCGRT, EWSR1, SNCA, PFKM, NPRL2, HSPA9, DYNLL1, COX4I1, NDUFS7, HUWE1, CHD4, LGMN, MRPS22, RAD23A, ZDHHC16, TIMM17B, CDC27, SMARCE1, PPP1R12A, HAX1, NASP, SDCBP, LST1, IMMT, MLX, PSMA7, EIF1, TUBGCP4, OGT, PHKG2, TRIM22, EIF4A2, AUP1, DDX24, SNRPA, UQCRQ, EXOSC8, RUFY3, NOL11, ILF2, TIAL1, DNAJC2, GCC2, SRSF7, COG2, RPL30, ANAPC5, UBXN11, VCAM1, NXF1, A2M, ANKHD1, USP11, VEZT, MCM7, LUC7L, ABTB1, THOC1, MRRF, IRF9, VPS51, HLA-DMA, HADHA, POLR1C, NUP88, CDK5RAP3, ATP5PO, RUVBL2, RPS15, UBE2B, VPS28, RNH1, MORF4L2, GCA, NAGK

Column: mmc6.xlsx-Case1_AS_SRSF2-Unnamed_1
Caption: Supplementary Table S1ASpediaFI DAS analysis results for three case studies
Genes (215): UROS, MLLT10, CD320, HMBS, PRP4K, QKI, RREB1, CEP63, RPS6KB1, PPIA, CHD8, BUD23, ZDHHC16, IMMT, HNRNPC, LST1, NUP88, TPT1, NOP2, RPS6KB2, TCF3, TPP1, AMT, SPG7, LIG1, MRRF, FBL, ANKHD1, ARFRP1, RNH1, U2AF1, PRMT5, LGMN, CSF3R, PTPN6, A2M, DDX41, DPH2, GCC2, HNRNPD, LIN37, SNAP23, RPS20, PISD, MACROH2A1, SKP2, TANK, MAT2A, H3-3B, SRP9, NHEJ1, MYD88, PSAP, STX10, CASP1, MDM2, TTC17, SNX5, APEX1, ERCC3, PQBP1, PTK2B, SNRPN, FASTK, POLR1C, CNBP, PTPRC, NOP56, RPS15, UBE2V1, UFD1, PIH1D1, EXOSC10, NASP, TRO, PFKM, CALM3, NCKIPSD, SAT1, SNRPA, DHPS, PMPCB, MAP4K4, NOSIP, NLRC5, MED6, HDAC8, EIF4A1, NFKBIZ, EIF4G2, EPS15L1, FYB1, GMFG, UQCRC1, CASP3, IRF9, ERGIC3, COMMD4, SEC14L1, PARVG, SRSF11, RBCK1, CDK5RAP3, MAP4K2, MAN2C1, COMMD3, RPL30, FCGRT, SRSF3, YJU2B, IDH3B, NR1H3, PLA2G15, GAPDH, DERL3, MED13L, PPHLN1, CCNT2, MTF2, RBM5, GAPVD1, CENPT, IL7, HNRNPH3, BCL2L13, BUB1B, STAT2, MTCH1, LAMTOR1, NAGK, PPP6R3, SEC31A, RPLP0, TSPAN4, LRCH4, CD244, MECR, GMPPA, VPS29, DCAF8, VCAM1, SRA1, HIRIP3, CIRBP, NELFCD, RPS16, AP1G2, HMGN1, SRRM1, SENP6, DERL2, TIMM17B, RHOT2, SLC29A1, PILRB, ANKRD12, TMEM147, PPIL3, FGFR1OP2, PIGG, RANGRF, RPL17, ABI1, CTC1, ASAH1, SGSM3, SCYL1, ZFYVE19, DDX3X, SRSF7, CDK5RAP2, TMEM161A, SNRPB, IFT80, LAMTOR4, COMMD7, PHGDH, TRPT1, STXBP4, POLR2I, DDIT3, MGLL, RIOX2, PRPF40A, PUF60, EWSR1, CAPZA2, ANAPC5, STARD3NL, VCPKMT, PCBP2, EGFL7, CCNL2, DBNL, ZWINT, MGST1, OFD1, TAF1D, RPS3, EFHC1, NUBP2, CCNL1, ICAM3, PES1, ABCD4, LGALS9, ASNS, CWC25, SPAG5, PPOX, POLK, CARD8, METTL3, FLOT1, TUBG1

Column: mmc6.xlsx-Case1_AS_U2AF1-Unnamed_1
Caption: Supplementary Table S1ASpediaFI DAS analysis results for three case studies
Genes (195): BTN3A1, NAT9, CPSF3, PARVG, HNRNPH1, ERGIC3, SGSM3, EIF1AD, CRELD1, PTPRC, APEX1, RAD52, KIF22, RPL13, AMT, GEMIN2, SF3B1, NOSIP, HK1, SOCS2, POLR3H, GSS, EGFL7, COASY, ITGA2B, GPS2, IRF3, SLC29A1, FANCI, SNRPN, PAXX, COMMD4, NCF4, IMP4, NDUFV1, INPP5D, TIAL1, COG2, NELFCD, DOCK8, NDUFS7, PHF12, MTIF3, AP1G2, THOC1, DKC1, RPS13, CCAR2, PIH1D1, FAM76B, SKIC2, TAF1D, SUMF2, RPS2, RPS15, CDK5RAP3, TARBP2, MRPL28, ZNF410, NOL11, HLTF, CDK5RAP2, RPS19, COPS5, DDX17, DNAJC2, CHKB, S100A4, COQ6, MRPS22, RPP30, HUWE1, EWSR1, PCBP2, PHB1, NCAPG2, GUCY1B1, TRAF3IP3, PFKM, HMGN1, IMMT, NSUN4, TBL3, HMGN2, BPTF, DPP3, ANKZF1, SMNDC1, HDAC7, PHKG2, CENPT, NUCLEOLIN, SURF4, UQCRQ, RMND5B, POLE3, SRSF11, CHD4, NR2C1, RPL30, VPS29, STING1, DYNLL1, STX10, MCM7, MGLL, MOV10, RPS6KB2, KANK1, RBM5, SEC24C, YWHAB, U2AF1, AUP1, LY6E, ILK, TCEA2, NUP85, CSTPP1, RPS9, NASP, NARF, MED13L, EXOSC10, OS9, HAX1, VCP, BCS1L, HMBS, PRMT5, NARS1, ANKHD1, CTSA, WDR6, UPF3A, EIF4G2, KAT2A, ZWINT, ANAPC5, PTPN7, SLC11A2, ABCD4, CDK10, PRMT2, SF1, HDAC6, CLK3, CIRBP, NFE2, ILF2, UBE3A, SEC11A, PPOX, TCF7L2, TRAPPC11, DHRS1, DNAJC10, MEF2C, DDX24, EIF2B5, EHMT2, VCAM1, ZNF76, PSMA3, DCAF11, MRRF, PPP1R12A, RBM39, PSMC1, NUP88, EIF1, MLX, GCA, DDX39A, SRSF7, PSMA7, EIF3B, LIG1, OGT, TRIM22, SLC25A3, LUC7L, MTF2, NELFE, RBM8A, GUSB, VPS52, CCS, PISD, CDCA3, HNRNPU, EXOSC8, RAP1B, DPH2, SRA1

Column: mmc6.xlsx-Case2_AS_ESRP1-Unnamed_1
Caption: Supplementary Table S1ASpediaFI DAS analysis results for three case studies
Genes (232): SYNE2, ARFGAP2, ESYT2, TMUB2, HCFC1R1, SSBP4, MYH11, BICD2, FBLN2, ADD3, NFIX, DMD, ADAM15, RPS24, LTBP3, HP1BP3, SLC75A1, COMMD5, TCF12, CD47, PCBP3, ALG2, SPTAN1, FHOD3, IQSEC1, CCDC88A, LRRFIP2, WBP2, PDLIM7, EPB41L1, OSBPL8, PKN1, DAB2IP, PRG4, TRIM47, PRDM2, NCOR2, ABI1, SNX14, ITGB4, GTF3C1, HDAC7, PRRT2, ZDHHC15, ACHE, LEF1, KIF7, ADARB1, SLC35A2, TNS1, ZCCHC7, CAMKK2, KIAA1191, RHBDD2, MRPL33, MAPT, N4BP2L1, HNRNPH3, CTNND1, FGFR2, LGALS9, KITLG, KIF13A, CLSTN1, WIPI2, PRUNE2, MAP2K7, PAM, KRAS, MAP3K7, GPRASP2, ST7, SMARCC2, SHC2, ADGRG6, KIF21A, TUBG2, MAP4K4, RFX2, PARP10, APLP2, EHBP1, CD46, DMTN, ATP2C1, SYTL2, SULF2, SVIL, NOS3, DUSP22, SLC25A45, PPP3CB, CCDC50, TMEM184B, PPP1R12A, RGL2, RALGPS2, NF1, IQSEC2, TPM1, FNIP1, CPNE1, PHKB, PDE4DIP, MTMR3, KIAA1614, NDEL1, RNF146, ERBIN, SPAG9, SLC10A3, GSE1, PTBP2, MSRB3, RASSF8, SMTN, PAK1, DGKG, INPP4A, PREPL, OGDH, LYST, SARM1, NLRC5, PRMT2, TBC1D1, EVI5L, GOLGA4, CNNM2, USO1, NUMB, SLC66A2, AGAP2, SLMAP, CDK2AP2, MPRIP, CAMK2G, SMARCD3, RREB1, ARMC6, DIS3, SCAND1, PEX19, PALD1, ASAP2, MARK2, ZNF207, PRRT1, TCF7L2, CCSER2, ITGA1, YAP1, NOL4L, VLDLR, LTBP4, KLC1, COL6A3, TTN, MTCL1, PTPN5, YIPF2, GIT2, TEX261, CAND2, RELCH, DENND1C, PBRM1, PLEKHG3, VCL, PTK2B, MYO18A, NRXN3, FMNL3, USP21, ATP11C, CALCOCO1, AP1B1, CAST, CRTC1, TBC1D23, KANK2, SLK, APP, ATP2B4, EFCAB14, LIMA1, NFYA, MACROH2A1, EXOC1, EPS15L1, PPHLN1, GOPC, ATP1A2, PDGFA, NOVA1, PROSER1, PRDM5, HOPX, DNM1L, NNAT, BAIAP2, TVP23A, DCAF8, ENAH, EPB41L2, EXOC7, MIB2, ACTN1, ATG16L1, MYOF, RPL15, PDLIM5, YBX3, ITGA7, TGFBI, DMWD, GLT8D1, LRRFIP1, ARNT, ME3, MARK3, RIF1, SEC31A, SBF1, ATP5F1C, CYB561A3, TNK2, NIN, SORBS1, LAS1L, CRAT, MBNL1

Column: mmc6.xlsx-Case3_AS_RBFOX1-Unnamed_1
Caption: Supplementary Table S1ASpediaFI DAS analysis results for three case studies
Genes (248): ITGA7, ILF3, TLE3, RAB24, SOD2, DLG1, MPDU1, TCF12, CYTH2, BAIAP3, RASA4, EIF4A1, PILRB, EPS15L1, TCERG1, CLK4, ANAPC5, FBXO21, EIF4G1, RNF181, ZBTB17, SCAMP5, UBXN1, CDK5RAP3, DCTN2, ITSN1, FOSL2, AASS, CHL1, SPATA20, RWDD2B, MVD, MTARC1, ING4, PPP4R1, ARIH2, MAN2A2, HNRNPD, BCAN, BRMS1, HEBP2, NUP62, IFI6, PARP9, IFT80, DENND2B, HMBS, DTNB, ZWINT, PPIG, DRG2, FDPS, CLASP1, ATXN7L3, MYO18A, MTFR1, EP400, NPC1, COQ6, PHKG2, CTDSP2, EXOC3, SNF8, UBE2V1, RHOT2, EEF2KMT, AP2M1, BRD2, IRF7, ACTN4, CLK1, CENPT, NKTR, ATG16L1, SEC62, BAP1, PTPA, C1orf35, WHR1, HCFC1, B4GALT3, IRF3, PSMC5, NPHP1, DHX38, PIGH, PSMC4, NCKIPSD, MPRIP, RAB34, SORBS2, ITPRID2, EPB41L1, POMT1, DENND4C, STX18, GAB1, EFEMP1, TRMT1, WIPI1, CRCP, CCT3, HSF1, SMARCA4, SNX6, SIPA1L1, SF1, ARL6IP4, EML3, NLGN3, AUP1, MAP4K4, BAZ2A, AMBRA1, ANKRD13D, LSM14B, CARF, CSTF2, U2AF1, GIPC1, RUNDC3A, CLASP2, LTA4H, DNPEP, VPS26A, NCAM1, RER1, TIAL1, IMPA1, AK2, CELSR3, TOM1L1, TPT1, BIRC5, AHCYL1, BAHD1, GTF2I, MAPK7, ZCCHC8, SAP130, PAM, SS18L1, ROBO1, GPAA1, KAT6A, MYL6, RPP21, SNRPN, SRPK2, ASPH, MAPK14, KDM5C, AEBP1, HNRNPLL, TSPAN4, FIP1L1, RIOK1, ZNF598, CASK, TOM1L2, PDLIM7, CYLD, STX4, PLCD4, PLD2, TPD52L1, PRR14, ZNF446, BABAM1, DNM1, MDM2, MLST8, TBC1D5, KTN1, KAT7, PABPC4, SEC31A, ATP5F1C, BAG6, ELN, CEP70, SNRNP70, LDLR, NUBP1, SEPTIN7, TRIM9, VARS1, TNPO1, TBCB, DPH1, EIF4G3, MIB2, ABI2, CARD8, ERCC8, MBD1, PSMC3IP, NOL12, P3H1, FOXP4, LIG1, ANK2, HNRNPH1, MADD, PEX19, LGALS3BP, CDCA3, KLC1, SLU7, LZTR1, SRSF11, MUTYH, CSDE1, NCOR2, RBM23, RAB4B, WRAP53, KIF1A, VPS28, SPAG9, NDUFS7, CLIP1, OBSL1, MAP2K2, FXR1, TPM1, MCAM, TOR1AIP1, KDM3A, ST3GAL3, JTB, PLIN3, SUMF2, CHKB, HAUS4, ERBIN, PRP4K, FAM13C, TRPC4AP, SEMA3B, RAB1A, IMP4, SHISA5, RABGAP1, EIF2B4, CNST, BOC, AFDN
